Paper: PMC7393512
Gene lists read by software from the paper's tables and supplementary files (Rummagene). Names were converted to human gene symbols, whatever the organism studied; row order is not kept.

Column: 41467_2020_17395_MOESM4_ESM.xlsx-Table_S1_MDA-MB-231-Unnamed_2
Caption: change in the expression of MHC class I molecules between the autophagy-deficient and autophagy-competent MDA-MB-23**1**  Supplementary Data 1
Genes (428): AACS, AGTRAP, AKAP10, AKAP12, AKT1S1, ALAS1, ALG2, ALKBH1, AMD1, ANKFY1, ANKLE2, ANKRD16, ANKRD17, ANKRD50, ANLN, AP4M1, APAF1, ARF3, ARHGEF5, ARMC8, ARPC1A, ARPC5L, ASB1, ATAD2, ATP2B3, ATXN7L3B, AURKA, BACC1, BAG5, BAG6, BCCIP, BCL2L1, BCS1L, BLOC1S3, BRD1, BUB1, BUB1B, C19orf47, C19orf53, C1QBP, C5orf15, CACUL1, CALB2, CASP2, CASP3, CBX1, CBX5, CCDC134, CCDC50, CCDC9B, CCN1, CCN2, CCNB1, CCT8, CD40, CD81, CDC20, CDC6, CDCA2, CDCA7L, CDK4, CDKN3, CENPB, CENPF, CENPU, CENPV, CEP43, CEP97, CERS2, CHAF1B, CHCHD4, CHD3, CHD9, CHML, CHPF, CKAP2, CLUH, CMIP, CNN2, CNN3, COTL1, CPNE8, CREBBP, CRK, CSDE1, CSE1L, CTSA, CTSC, CTSZ, CUL1, DGKZ, DHPS, DHX34, DHX57, DIAPH1, DIAPH3, DIS3L, DNMT1, DOHH, DPH2, DPY19L3, DSN1, DTL, DYRK1A, ECD, ECT2, EFR3A, EHBP1, EIF1AX, EIF2S2, EIF4A1, ELAC2, EMC4, ENO2, EPB41L2, EPS8L2, EXO1, FAM241A, FAM50A, FANCD2, FANCI, FASTKD5, FBLIM1, FBXO46, FERMT1, FHL2, FHL3, FLNC, FPGT, FTL, FTSJ1, FXR2, GABARAPL2, GAK, GCLM, GDI1, GPATCH11, GPX4, GTF3C4, H1-4, HBEGF, HBS1L, HINT1, HLA-B, HOMER2, HRAS, HSCB, HSPA2, ID1, IFRD1, IGSF8, IL6ST, ILKAP, IVNS1ABP, KANK2, KBTBD2, KCTD5, KDM4B, KEAP1, KIAA1586, KIAA1614, KIF20A, KIF20B, KIF2C, KIF4A, KIFC3, KLF16, KNL1, KREMEN1, LANCL2, LCMT1, LETMD1, LIMCH1, LIMK1, LLGL1, LRCH3, LRIF1, LRRN3, LTV1, LUC7L, LUZP1, LZIC, MAEA, MAFF, MALSU1, MALT1, MAN2B1, MAP2K3, MAP2K4, MAP7D1, MAP7D3, MAPRE1, MBLAC2, MCM3AP, MCM8, MCUR1, MED11, MED30, MEP1B, METTL26, METTL5, MGAT1, MICAL1, MKLN1, MOCS2, MORF4L1, MRGBP, MRPL51, MRPS11, MRPS26, MRRF, MRS2, MTCH1, MTCL1, MTMR6, MTO1, MTRR, MUTYH, MYH10, MYH9, MYO1C, NAA50, NAF1, NCAPG2, NEK7, NEXN, NHERF2, NKIRAS1, NMT2, NOCT, NQO1, NRSN2, NSD2, NT5C3A, NT5DC2, NUDCD1, NUP88, OGFRL1, ORC2, OTUD5, OVCA2, OXCT1, P3H2, PAFAH1B1, PAK1IP1, PALM2AKAP2, PANK2, PANK4, PANX1, PCLAF, PDRG1, PDXP, PFAS, PGGT1B, PHF23, PHF8, PHIP, PHLDB2, PIGO, PIK3CA, PIK3CD, PITPNA, PKN3, PKP4, PLCG1, PLEKHA3, PLEKHG3, PLIN2, POLE4, POLM, POLR3B, POLR3C, POLR3F, POLR3G, POP5, PPAT, PPP1CC, PPP1R12C, PPP2R3A, PPP3R1, PPP4R2, PPT1, PRAF2, PRC1, PRNP, PSMG1, PSMG2, PTPN14, PTS, PURB, PUS7, PYROXD1, QRSL1, RAB23, RAB4A, RABEP1, RABEPK, RABL3, RAD17, RANGRF, RAP1GDS1, RARS2, RBKS, RBM8A, RDH14, RDX, RFFL, RFK, RFWD3, RIOK1, RIPOR1, RIT1, RLIG1, RNF114, RNF138, RNF167, RNF4, RP9, RPL18, RPL36A, RRM2, RTF2, RUFY2, SAMD4A, SAMHD1, SASS6, SBDS, SCARF1, SCHIP1, SCML2, SCO1, SCPEP1, SDSL, SENP6, SENP8, SERPINB2, SERPINE1, SF3B4, SHCBP1, SKA3, SLC15A4, SLC25A29, SLC71A2, SMAP1, SMARCAD1, SMARCAL1, SMC5, SMN1, SNAPC1, SNRNP27, SNTB2, SPECC1, SQSTM1, SRXN1, STARD13, STAU1, STK39, STK4, STX12, TACC3, TAGLN, TAGLN3, TAX1BP1, TBCA, TBCEL, TIMELESS, TIMM13, TLE3, TLN2, TMED8, TMEM168, TMEM201, TMEM205, TMEM230, TNC, TOR1B, TOR4A, TP53, TPM1, TRMT1, TRMT6, TRMT61A, TSR1, TTC17, TTC38, TTL, TXLNA, TXLNG, TXNDC17, TXNRD1, UAP1, UBE2C, UBE2G1, UBE2M, UBE2S, UCK2, UQCC1, UQCC2, USP1, USP22, USP38, VAPB, VAV2, VPS36, VPS39, VTI1A, WDR1, WDR13, WDR26, WDR35, WDR37, WLS, XPO4, XPO5, XPR1, XRCC3, YOD1, YWHAE, ZCCHC10, ZCCHC3, ZHX2, ZKSCAN8, ZMYM1, ZMYM2, ZNF800, ZNF830, ZSWIM8, ZYG11B
